Paper: PMC5008361
Source: Rummagene, which extracts columns of genes from supplementary tables. Genes are given as human symbols even where the study used another organism, and not in the table's order.

Column: oncotarget-07-22271-s011.docx-0-Gene
Caption: models, after all published population-based case-control studies were allelic-specifically meta-analyzed in all ethnic groups (**Supplementary Table S2**)
Genes (29): THADA, CXCL8, IL10, MTHFR, NQO1, NOS3, CYP3A4, MGMT, IL18, SRD5A2, XRCC3, KLK3, LDAH, MTR, JAZF1, IL6, VEGFA, CYP1A1, TP53, COMT, GPX1, RNASEL, NKX3-1, PTGS2, ADIPOQ, MDM2, XRCC1, CDH1, CYP17A1

Column: oncotarget-07-22271-s014.xlsx-Sheet1-Supplementary_Table_8_the_comparison_of_results_between_previously_published_meta-analysis_results_and_this_meta-analyses
Caption: FAS rs1800682 became negative when the studies with a large sample size were removed (**Supplementary Figure S8**)
Genes (15): KLK3, FGFR4, VDR, FAS, SLC22A3, LEP, SRD5A2, ESR1, EHBP1, CYP1B1, HOXB13, CAT, IGFBP3, HNF1B, MSMB

Column: oncotarget-07-22271-s013.docx-1-Gene
Caption: changes after the process, one positive variant (rs9340799 in ESR1) lost significant effect size (**Supplementary Table S4**)
Genes (9): SOD2, KLK3, RFX6, CYP1B1, VDR, CAT, HNF1B, IGFBP3, ESR1

Column: oncotarget-07-22271.nxml--Gene
Caption: Apart from two positive variants (HOXB1**3**)  Meta-analyses based on ethnic subgroups using allelic contrasts for20 positive SNVs (as of August 1, 2015)KLK3 aSRD5A2ESR1 aSOD2 aCAT aFGFR4VDRCYP1B1 aVDR aIGFBP3 aLEPHOXB13FASRFX6 aFOXP4SLC22A3LMTK2EHBP1HNF1B aMSMB
Genes (11): MSMB, LMTK2, LEP, FAS, HOXB13, FOXP4, VDR, SLC22A3, EHBP1, FGFR4, SRD5A2
